Paper: PMC11473594
Source: Rummagene, which extracts columns of genes from supplementary tables. Genes are given as human symbols even where the study used another organism, and not in the table's order.

Column: fragi-05-1460360.nxml-TABLE_1-Annotated_gene
Genes (8): SLC2A3, B4GALNT3, ALPK2, ZNF213, SAT1, PDZRN4, CPNE2, ZNF185
